Paper: PMC13670187
Gene lists read by software from the paper's tables and supplementary files (Rummagene). Names were converted to human gene symbols, whatever the organism studied; row order is not kept.

Column: EMIDDT-26-E18715303417569_SD1.pdf-0-Symbol
Genes (8): CHRM3, CHRM2, NCOA2, GABRA1, NR3C2, ADRA1B, PGR, CHRM1

Column: EMIDDT-26-E18715303417569_SD1.pdf-1-GRIA2
Genes (11): ADH1B, SLC6A2, NR3C2, LYZL1, RXRA, PTGS1, NCOA2, PTGS2, ADH1C, SCN5A, PGR

Column: EMIDDT-26-E18715303417569_SD1.pdf-2-NCOA1
Genes (23): PGR, DRD1, CHRM1, NCOA2, CASP9, KCNH2, GABRA1, PTGS1, ADRA1B, HSP90AA1, OPRM1, ADRA1A, CHRM3, CHRM2, BCL2, CHRM4, PTGS2, BAX, CHRNA2, SLC6A4, ADRB2, SCN5A, NR3C2

Column: EMIDDT-26-E18715303417569_SD1.pdf-3-JUN
Genes (23): F2R, CASP8, F7, AKR1B1, NCOA2, ADRB2, DPP4, HSP90AA1, PTGS1, PON1, PGR, SCN5A, PTGS2, PRKCA, KCNH2, PPARG, RXRA, CASP3, PRSS1, AR, ESR1, MMP3, MAP2

Column: EMIDDT-26-E18715303417569_SD1.pdf-4-ACHE
Genes (27): RB1, BCL2, CASP9, TNFSF15, MMP2, BAX, EGFR, RELA, AHSA1, MMP9, GABRA1, IL10RB, TP63, EIF6, CASP3, EGF, PLAU, CCND1, JUN, MAOB, IL6, MAPK1, BCL2L1, CDKN1A, FOS, AKT1, VEGFA

Column: EMIDDT-26-E18715303417569_SD1.pdf-5-ELK1
Genes (27): PRKCA, POR, RAF1, MMP1, PPARG, MYC, HSPA5, SOD1, ICAM1, CYP3A4, ERBB2, CASP8, CAV1, GJA1, ODC1, CYP1A1, NFKBIA, ACACA, IL1B, HIF1A, TOP1, RUNX1T1, CDK1, STAT1, F3, HMOX1, CYP1A2

Column: EMIDDT-26-E18715303417569_SD1.pdf-6-CCL2
Genes (26): PLAT, HSPB1, IL1A, MPO, VCAM1, CCNB1, SULT1E1, SERPINE1, IFNGR1, SELE, NFE2L2, TOP2A, PRKCB, HAS2, GSTP1, THBD, ALOX5, IL2, DUOX2, CYP1B1, NR1I2, BIRC5, PTGER3, COL1A1, ABCG2, NCF1

Column: EMIDDT-26-E18715303417569_SD1.pdf-7-NQO1
Genes (27): INSRR, CHEK2, E2F2, IGF2, E2F1, SPP1, RUNX2, PSMD3, CXCL11, CXCL10, CD40LG, RASSF1, DCAF5, CTSD, COL3A1, NR1I3, CLDN4, PPARD, AHR, PPARA, ACP3, CHUK, CRP, HSF1, IGFBP3, CXCL2, PARP1

Column: EMIDDT-26-E18715303417569_SD1.pdf-8-IRF1
Genes (27): ERBB3, NCOA2, PTGS2, GSTM1, AR, HK2, PCOLCE, HSP90AA1, MAPK14, CHEK1, RASA1, GSK3B, PPARG, CDK2, PPARD, DIO1, NPEPPS, PON1, PRSS1, PTGS1, DPP4, ESR1, CCNA2, CALM1, ESR2, GSTM2, AKR1B1

Column: EMIDDT-26-E18715303417569_SD1.pdf-9-NCOA1
Genes (23): ACHE, SLC6A2, GRIA2, DPP4, PRSS1, PGR, F7, PPARG, OLR1, RELA, HSP90AA1, NCOA2, NCF1, PTGS1, CHRM2, GABRA1, CHRM1, MAOB, F2R, ADRA1B, AR, PTGS2, NR3C2

Column: EMIDDT-26-E18715303417569_SD1.pdf-10-GABRA1
Genes (27): ICAM1, CYP1B1, AKT1, ALOX5, PPARG, CALM1, CYP1A2, TNFSF15, STAT1, RELA, SELE, CYP3A4, BAX, JUN, BCL2, IKBKB, AHSA1, MAPK8, HMOX1, VCAM1, F7, MMP1, HAS2, CDK1, NR1I2, CASP3, CYP1A1

Column: EMIDDT-26-E18715303417569_SD1.pdf-11-GSTP1
Genes (26): GSTM2, ADRA2A, PLAU, AKR1C3, NR1I3, INSRR, RXRA, ADH1C, NR3C2, PTGS2, GSTM1, SLC6A2, AKR1B1, DIO1, PSMD3, ADRB2, MAOB, NCOA1, SLPI, SLC6A3, LTA4H, PPP3CA, PGR, AHR, PTGS1, NCOA2

Column: EMIDDT-26-E18715303417569_SD1.pdf-12-MAOA
Genes (23): MMP3, DPP4, PRSS1, ADRB2, SCN5A, KCNH2, ADRA1A, ESR1, NCOA2, HSP90AA1, GABRA1, CHRM1, ADRA1B, CHRM2, CHRM3, PPARG, CTRB1, AKR1B1, AR, ADRB1, PTGS2, PTGS1, F2R

Column: EMIDDT-26-E18715303417569_SD1.pdf-13-F7; EMIDDT-26-E18715303417569_SD1.pdf-23-F7
Genes (27): GABRA1, RB1, ACHE, AKT1, RELA, BCL2, PLAU, CCND1, JUN, EGFR, EGF, BAX, TNFSF15, CASP9, CDKN1A, IL6, MMP9, RXRA, AHSA1, FOS, MMP2, IL10RB, BCL2L1, VEGFA, MAPK1, EIF6, MAOB

Column: EMIDDT-26-E18715303417569_SD1.pdf-14-CASP3; EMIDDT-26-E18715303417569_SD1.pdf-24-CASP3
Genes (27): MYC, TOP1, CAV1, CYP1A2, HMOX1, POR, CYP1A1, ACACA, CASP8, CYP3A4, TP63, RAF1, PRKCA, HIF1A, CDK1, SOD1, STAT1, HSPA5, ERBB2, ELK1, MMP1, PPARG, GJA1, F3, NFKBIA, ODC1, RUNX1T1

Column: EMIDDT-26-E18715303417569_SD1.pdf-15-ICAM1; EMIDDT-26-E18715303417569_SD1.pdf-25-ICAM1
Genes (26): ALOX5, ABCG2, PLAT, NR1I2, HSPB1, MPO, NCF1, SERPINE1, HAS2, DUOX2, THBD, IL1B, PTGER3, IFNGR1, BIRC5, CCL2, CYP1B1, IL2, COL1A1, CCNB1, TOP2A, SULT1E1, SELE, IL1A, PRKCB, VCAM1

Column: EMIDDT-26-E18715303417569_SD1.pdf-16-GSTP1; EMIDDT-26-E18715303417569_SD1.pdf-26-GSTP1
Genes (27): CHUK, PPARD, IGFBP3, CLDN4, CXCL10, HSF1, RUNX2, NQO1, PPARA, CRP, CTSD, CHEK2, RASSF1, INSRR, ACP3, NR1I3, PSMD3, E2F2, PARP1, SPP1, E2F1, DCAF5, COL3A1, AHR, CXCL2, CXCL11, NFE2L2

Column: EMIDDT-26-E18715303417569_SD1.pdf-17-IGF2
Genes (26): CD40LG, ADRA1A, RASA1, HK2, NPEPPS, DRD1, PTGS2, ERBB3, NCOA2, CHRM4, CHRM1, PGR, GSTM2, PTGS1, RXRA, SCN5A, DIO1, CHRM2, HSP90AA1, KCNH2, CHRM3, F2R, PON1, GSTM1, IRF1, PCOLCE

Column: EMIDDT-26-E18715303417569_SD1.pdf-18-ADRA1B
Genes (27): ADRB2, CASP8, MAP2, PGR, ACHE, SLC6A2, JUN, CASP3, CHRNA2, AR, PTGS1, PRSS1, HSP90AA1, BAX, OPRM1, SLC6A4, PTGS2, PRKCA, GABRA1, DPP4, CASP9, NCOA2, CHRM1, PPARG, BCL2, PON1, F2R

Column: EMIDDT-26-E18715303417569_SD1.pdf-19-CHRM2
Genes (27): CYP1A2, CYP3A4, MAPK8, JUN, CDK1, PPARG, AHSA1, RELA, ICAM1, IKBKB, AKT1, TNFSF15, CALM1, ADRA1B, HMOX1, CYP1B1, CASP3, STAT1, NR1I2, GABRA1, VCAM1, BCL2, SELE, CYP1A1, F7, BAX, MMP1

Column: EMIDDT-26-E18715303417569_SD1.pdf-20-ALOX5
Genes (27): BAD, AKR1C3, INSRR, LDLR, FASN, HAS2, NR1I3, GSTP1, GSTM1, PSMD3, HSP90AA1, GSTM2, SOD1, MAPK1, DIO1, PTGS1, PPP3CA, CAT, AKT1, ESR1, SLPI, BCL2, PTGS2, MAPK3, CASP3, AHR, RELA

Column: EMIDDT-26-E18715303417569_SD1.pdf-21-PPARG
Genes (26): ABCC1, GSTP1, RXRA, C1QB, ADRB2, CES1, HMGCR, NR3C2, NCOA2, PGR, SLC6A2, UGT1A1, AKR1C1, MTTP, APOB, NCOA1, SREBF1, PTGS1, SOAT1, PTGS2, ADRA2A, CYP19A1, SLC6A3, SOAT2, ADH1C, PPARA

Column: EMIDDT-26-E18715303417569_SD1.pdf-22-AKR1B1
Genes (26): SCN5A, AKR1B1, PTGS1, CTRB1, ADRB1, MAOA, KCNH2, MAOB, LTA4H, ADRA1B, PLAU, PRSS1, CHRM3, CHRM2, DPP4, F2R, AR, CHRM1, MMP3, GABRA1, NCOA2, PTGS2, HSP90AA1, ADRA1A, PPARG, ADRB2

Column: EMIDDT-26-E18715303417569_SD1.pdf-27-IGF2
Genes (26): IRF1, DIO1, GSTM2, NPEPPS, NR3C2, PLAU, ADRB2, RXRA, ADRA2A, LTA4H, NCOA1, AKR1B1, CD40LG, SLC6A2, PTGS1, HK2, PGR, SLC6A3, RASA1, PTGS2, PCOLCE, GSTM1, ADH1C, ERBB3, NCOA2, PON1

Column: EMIDDT-26-E18715303417569_SD1.pdf-28-MAOB
Genes (27): DHCR7, ADRA1A, ADRB1, AR, ESR1, SCN5A, CTSD, SLC6A1, ADH1A, ADH1B, GABRA1, ADRA1B, BCHE, IL6, ADH1C, MAOA, CHRM1, NR3C1, CTRB1, CHRM2, PGR, VCP, PTGS1, GOT2, PRSS3, NCOA2, CHRM3

Column: EMIDDT-26-E18715303417569_SD1.pdf-29-PPARG
Genes (27): HSP90AA1, MMP9, AHSA1, AKT1, CDK2, TNFSF15, LDLR, BAX, MAPK14, VEGFA, CASP3, EGFR, PRSS1, FOS, RELA, RASGRF2, JUN, CDKN1A, PTGS2, MDM2, MAPK3, TP63, CHEK1, STAT3, BCL2, CASP9, MAPK1

Column: EMIDDT-26-E18715303417569_SD1.pdf-30-RAF1
Genes (26): CCNB1, FSD1, HIF1A, CDK1, UGT1A1, CCL2, IGF1R, PPARG, SULT1E1, CDC25C, STAT1, BIRC5, SELE, PPARA, ICAM1, AR, GFAP, CHEK2, ERBB2, HMGCR, PLK2, VCAM1, IL1B, BTK, TEP1, TIMP1

Column: EMIDDT-26-E18715303417569_SD1.pdf-31-PCOLCE
Genes (27): PTGER2, PLK1, NCOR1, PTGS1, PTGFR, MSLN, HDAC6, SYK, PBK, KCNJ11, KLK3, MDC1, SAFB, CFTR, APOA1, CDC37, INS, MAPK12, MAP2K5, GLB1, BUB1, CCNB1IP1, CDC20, AKR1B1, CRYAB, GCKR, ATM

Column: EMIDDT-26-E18715303417569_SD1.pdf-32-ESR1
Genes (26): PRSS1, IL6, BAX, TP63, TNFSF15, HSP90AA1, PPARG, LDLR, CDKN1A, RXRA, STAT1, PTGS2, JUN, CAT, RELA, CHEK1, IGF1R, ADRB2, CASP3, EIF6, CYP3A4, FOS, MAPK14, VEGFA, CAV1, CDK2

Column: EMIDDT-26-E18715303417569_SD1.pdf-33-ICAM1
Genes (27): MTTP, CALM1, CD5L, GADD45A, TGFB1I1, HSD3B1, MT2A, BARD1, MT-ND6, TRPM2, GHR, EP300, PPARGC1B, GABBR1, MKI67, FCER2, TFF1, GH1, IL4, P4HB, AHR, RHOA, HSD3B2, ECE1, VCAM1, CYP21A2, APOB

Column: EMIDDT-26-E18715303417569_SD1.pdf-35-Nonalcoholic_fatty_liver_targets
Genes (14): AFM, AASS, FGG, ASL, CP, RSRP1, GCKR, PCYT2, H3-3B, GSTM1, ERRFI1, PNISR, SRSF11, MFSD2A

Column: EMIDDT-26-E18715303417569_SD1.pdf-36-APOE
Genes (18): FLNB, APOB, CFH, HIGD1A, LACTB2, SRSF5, TUBB2A, HERPUD1, VMP1, IFRD1, SLC19A2, SLC25A15, SLC25A47, ATOSA, NUDT7, FDX1, SSR4, SAT1

Column: EMIDDT-26-E18715303417569_SD1.pdf-37-TUBB2A
Genes (13): CTSL, TCP1, MYL12A, LPIN2, ACOT12, FTCD, RETREG1, KRT8, EIF4A2, GLUD1, ITIH1, CPS1, DNAJB2

Column: EMIDDT-26-E18715303417569_SD1.pdf-38-ZFAND5
Genes (24): DHCR24, SDS, RPN1, DSTN, APOC3, MCM10, GANAB, HMBS, GNB2, STUB1, AMT, ACADVL, GOT1, CTSD, POR, DECR1, TMEM147, ABCD3, SCD, KIF1C, CROT, TCN1, CYC1, APOB

Column: EMIDDT-26-E18715303417569_SD1.pdf-39-BRD2
Genes (20): SYVN1, AADAC, IDH3B, LARP1B, RPL38, SLC25A3, NUDT9, FGGY, ARHGEF11, UBE2D3, ACY3, HSP90AB1, CTSA, EIF4G3, MIER1, MACROH2A1, C3, PAFAH2, SNRNP200, CERS2

Column: EMIDDT-26-E18715303417569_SD1.pdf-40-NONE
Genes (22): MMD, TAF15, COX4I1, TMEM256, GPT2, SEC14L4, SDS, PSMD11, MLXIPL, RPS19, EVA1A, IKBKG, ST3GAL5, APOA5, PPARG, MGLL, ATOSA, ALDH1L1, PFDN2, FARS2, ADIPOR1, IGFBP4

Column: EMIDDT-26-E18715303417569_SD1.pdf-41-AKR1C6
Genes (23): SEC23B, CTH, TLCD4, RNF125, RPL10A, SCARB1, NR1H3, TSC22D1, SCP2, ABCD3, PRPF38B, BLTP3B, ATP6V1H, IRF9, SMARCA2, RMDN2, CTSA, GC, SERPING1, MPST, DUS1L, EVI5, OSBPL9

Column: EMIDDT-26-E18715303417569_SD1.pdf-42-PON1
Genes (24): NDRG2, SC5D, ABRACL, CPPED1, AMFR, TMEM205, CARS1, HMGCR, IFI30, EED, NABP1, CFL2, FRMD4B, RDH11, CNOT7, FURIN, PACSIN2, TENT2, CYB5R3, GFUS, HP, GCK, FBP1, BRF1

Column: EMIDDT-26-E18715303417569_SD1.pdf-43-MRPL18
Genes (20): GC, EVI5, METTL8, WDTC1, SLC29A1, KIF1B, SLC25A39, TEDC2, ASL, ST3GAL3, TDO2, CHPT1, RBM4, FECH, SLC15A4, TCN1, NECAB1, MCM10, HDLBP, BBIP1

Column: EMIDDT-26-E18715303417569_SD1.pdf-44-SLCO1A4
Genes (21): DPYS, HNRNPC, CFH, NUP88, CAST, DDHD1, MASP1, NDRG2, SLC23A1, PTS, NUDCD1, FAM193B, ODR4, CREM, SIDT2, COX16, FGF1, FLNB, CREB3L3, SLC38A3, HP

Column: EMIDDT-26-E18715303417569_SD1.pdf-45-METAP2
Genes (21): CP, SEC16B, PANK4, OTC, PKLR, MOSMO, EVA1A, ATP13A1, SLC35B1, RRBP1, FGGY, HGFAC, ALB, BMAL1, AFM, SDCBP, TXNIP, STAT3, SLTM, IVNS1ABP, FGG

Column: EMIDDT-26-E18715303417569_SD1.pdf-46-ADK
Genes (20): MAT1A, HGD, SON, PRRC2B, SAMHD1, SARNP, PRLR, ENTPD8, UPP2, STAG2, TLE5, SAFB, CHORDC1, IP6K2, SBF1, ZC3H13, ABCC2, MYLK, LUC7L, ATXN10

Column: EMIDDT-26-E18715303417569_SD1.pdf-47-NUMB
Genes (20): TXNRD1, STK38, ABAT, RPS19, C4A, PON1, XDH, NECAB1, SLC25A47, TPRKB, HPN, C6, FAM162A, CHPT1, HCFC1R1, ACLY, RPS24, MRAP, TRAF7, NR1I2

Column: EMIDDT-26-E18715303417569_SD1.pdf-48-CD302
Genes (21): DMGDH, LACTB2, SLC38A2, HNRNPH1, PUM2, GLYAT, OSBPL9, PAH, PDIA4, ZRANB1, TANK, PECR, SMIM20, IST1, RRBP1, SNRPA1, GPD1, SREBF1, GOT1, LARP4B, HPD

Column: EMIDDT-26-E18715303417569_SD1.pdf-49-YTHDF3
Genes (16): TBC1D31, EIF4ENIF1, NT5C2, RSRP1, KIF21A, H6PD, TDO2, HNRNPH3, ACOX1, ALDOB, TLE1, RBPMS, ERRFI1, UBAP2L, NR2C2AP, SDR42E1

Column: EMIDDT-26-E18715303417569_SD1.pdf-50-SDS
Genes (17): ACSL1, UBA52, TMEM205, F9, SLC38A3, OCIAD1, LAMP2, QDPR, BAIAP2, PCYT2, NUDT7, HIGD1A, ADIPOR2, CFH, APOE, FXYD1, RARRES2

Column: EMIDDT-26-E18715303417569_SD1.pdf-51-CLK4
Genes (17): DNM1L, ATP5PF, LPIN1, APOA2, SLC17A2, SERPINC1, PCBP2, KNG1, SRSF5, FETUB, ALDH3A2, C9, MIA2, SLC38A4, SHLD2, ADK, FAABTP

Column: EMIDDT-26-E18715303417569_SD1.pdf-52-H2-Q10
Genes (5): NSMF, TTR, OSBPL1A, PROC, SAFB2
